Paper: PMC6084315
Source: Rummagene, which extracts columns of genes from supplementary tables. Genes are given as human symbols even where the study used another organism, and not in the table's order.

Column: ELPS-36-1711-s002.xlsx-step_8-Unnamed_1
Caption: Table S2  Click here for additional data file
Genes (304): AAMP ABCB6 ABR ACACA ACADM ACOX1 ACSF2 ACY1 ADH5 ADRM1 AGFG1 AGL AIMP2 AKT2 AKT3 ALDH2 ALYREF ANXA3 ANXA4 ANXA5 ANXA7 APEH ARIH2 ARL2 ARMC9 AS3MT BASP1 BCAT1 BICD2 BLMH BOLA2 BPNT1 C12orf57 CAP2 CAPG CARM1 CASP3 CASP6 CASP7 CASP8 CBS CBX1 CCAR1 CDC42 CDK6 CDK7 CDV3 CIP2A CLIP1 CLPP CLU CNPY3 COMT COPS7B COPZ1 CPNE1 CRLF3 CUL1 CUL3 CUL4A CUL4B CUTA DBR1 DCPS DCXR DDAH2 DDX46 DIS3 DNMT1 DNPEP DNPH1 DOHH DPP3 DPP7 DR1 DRG2 DUS4L ECH1 ECI1 ECM1 ECPAS EFHD2 ELMO2 ELP1 EOGT EPN1 ERAP1 ERAP2 ERP44 ETFA ETFB ETNK1 FABP5 FAF1 FLII FSTL1 FTO GALE GALM GALNS GATD3 GBP1 GFM1 GGCT GINS3 GLMN GLOD4 GLTP GMFB GMPR2 GNA11 GOPC GSDMD GSDME GSTM4 GSX1 GTF2I HBS1L HDHD2 HEBP1 HGS HIBCH HK1 HOOK3 HYI HYOU1 IAH1 IDH3G IGBP1 IKBKG IMPA1 INF2 IPO11 IPO9 IRGQ ISOC1 ISYNA1 ITPA KDM1A KIFBP KYAT3 LRP1 LSG1 LSM2 LUM LXN MANBA MCCC2 MCTS1 MEMO1 MGLL MIF MIPEP MOB1A MPI MRTO4 MSH2 MSRA MTA1 MTAP MTMR6 MTRR MYH10 MYO1C MYOF NAA10 NCBP1 NCDN NDRG3 NEFH NEK9 NEMF NIT1 NIT2 NLE1 NME7 NMI NNMT NQO2 NT5C NUBP1 NUDT3 NUDT5 NUP37 NUP43 NUP54 NUP58 NUP93 NXN OAT OGT OSGEP OVCA2 PBDC1 PBK PCCB PDE12 PDE5A PDE6D PDPR PDXK PELO PFDN4 PGM2 PGP PIGR PLCG1 PMM2 PNPO PNPT1 POP1 PPCS PPID PREP PSMD4 PSMD8 PTPA PUS7 PXDN PYGL PYGM QDPR QKI RAB7A RAC2 RASA1 RBM4 RBPMS RGS11 RNASE8 RNF40 ROCK1 ROCK2 RPL14 RPP30 RRAGA RRAGC RTF1 SAR1B SCFD1 SCLY SETD3 SETD7 SHPK SKIC8 SLIRP SLK SMC2 SMYD5 SRPRA SRR SRRM1 SRSF2 SRSF9 SSU72 STAM2 STAT3 STK38 SUPT6H SYNM TAB1 TACO1 TBCC TBCD THOP1 TIA1 TIPRL TNPO2 TOP1 TOR1B TPD52L2 TPMT TRA2A TRIM21 TRMT1 TRMT61A TRNT1 TSFM TSNAX TSR1 TTC27 TXNRD1 UACA UAP1 UBA6 UBA7 UBE2A UBE2C UBE2K UBE2Z UBXN7 UCHL3 UFC1 UFD1 UMPS USP9X VPS4B VTA1 WDR18 WDR4 WDR77 XPO4 XPO7 YAP1
